Paper: PMC13575335
Gene lists read by software from the paper's tables and supplementary files (Rummagene). Names were converted to human gene symbols, whatever the organism studied; row order is not kept.

Column: TRC2-12-e70323-s004.xlsx-CholineGeneExpressionData_Norma-PMID_37438770_Gene_ID_reference_34
Genes (1601): PSMA4, IL6R, EIF3M, S1PR1, ULK1, ATP5F1C, PLAUR, COA6, GLOD4, ATG16L2, HSPA1A, CD2, CFAP97, DRAM2, YARS2, FRAT2, HSP90AA1, PREX1, TAGLN2, CHST7, CIC, PGS1, SS18L2, ZNF121, NUCB2, CNIH1, TRIM21, PHC2, KPNA2, COPS9, ZNF746, OAZ2, SREK1IP1, HOPX, PHPT1, ZNF281, PCID2, GZMA, PTPN22, CLDND1, PTBP3, MINDY1, FBXL13, ZNF226, RAB31, ARHGAP9, CEACAM8, ERMARD, MPPE1, STARD10, FCER1A, SVIL, DCTD, APOBR, CAMK1D, BEST1, SHPRH, TRIM59, SLC25A44, PPP1R12B, FOS, GBP3, UFM1, FGD3, TAF1D, QDPR, COX11, MOB3A, NEDD9, HINT1, GRB10, LYRM2, TSLIG1, ZC3H15, TALDO1, NSUN7, NFAT5, LILRA2, ACTN1, MAGOH, PRKACB, GZMM, LRRC4, RBMX, PIAS1, LPAR2, ZMAT2, PTPRE, PLCB2, NFU1, STRN4, GSN, RARA, NIFK, LSM8, CYTH4, ATG5, IKZF3, ADM, ARHGEF11, SRSF3, VPREB3, NOC3L, PACSIN2, RGL2, CD177, RPL11, MAPK14, EBNA1BP2, THYN1, ATG7, PRDX1, RNF40, HDDC2, SELENOH, MRPL1, MPZL3, TMEM14C, ALOX5, ECHDC3, ZFYVE16, MBNL3, PPM1F, P2RY13, MRPS14, UNC13D, BASP1, ZC3H14, GAA, CD3G, VPS29, VPS37B, AREL1, COQ5, ITM2A, FAU, RECQL, PPCDC, UQCRH, TLR4, ATP7A, CFAP36, PCDH9, JDP2, NELL2, CAMP, CDCA7L, RPF2, OSCAR, MKNK1, TMEM45B, CSRNP1, USP1, FASTKD1, MDH1, SLC4A7, SEMA4A, BOD1L1, CHST15, SLC9A8, TYK2, FKBP5, TGFBR3, PLIN3, NUP50, LRPPRC, NDUFAF5, SLC6A6, GOLT1B, CD79A, ARHGAP19, MAP4K4, MARK2, FCAR, RPS6KB1, PXN, YWHAQ, PSMC6, ACOX1, NMD3, MED13L, ORAI2, NDUFA5, NIPSNAP2, UGDH, CUL5, HLA-DOB, ICAM1, PHF6, ANXA4, NRAS, FUT7, IGF1R, FCRL5, TCEAL8, MARCKS, CD160, MRPS25, MME, TP53INP2, SNRPD1, SMC5, DNAJC5, BANK1, IL18R1, KAZN, CLU, QKI, KRT23, DHRS13, FES, ELL, YIPF3, BEX2, IL1R1, ZCRB1, SLC45A4, NDUFAF4, CSTA, AIF1, NDUFB2, LPCAT3, AGL, PHF21A, FLOT1, RPL13A, SRP14, LILRA6, ZBTB11, MBOAT7, CA4, PPWD1, TMEM256, CSPP1, NUDT21, METRNL, TCP11L2, LCP2, PPIF, TRPM7, PTGS2, CARD16, IQGAP1, PDK3, LAT2, CPQ, CPNE2, TLE3, MGAM, NOP58, RTN3, GPR183, HRH2, NDUFS3, F2RL1, NDUFS5, ZNF420, LCN2, DPH5, TMEM126B, MXD1, SOD1, KIF3C, TPP2, MDFIC, ATP5PO, CHPF2, AIMP1, STAT5B, NFYC, MTHFD2, HLX, GPR171, RPL14, HDDC3, RPL30, GCLC, GRK2, RCN2, IBTK, LSM5, NFKB2, ZNF552, CHD9, DHX8, CRTAM, TOMM5, AMD1, TCIRG1, CD55, KLF7, RPL15, NUP98, TRAFD1, SRSF7, PNOC, FAM53C, PSMG1, RPL37A, DENND3, RALA, MS4A1, UBA1, SH3YL1, MRPS31, HPF1, INTS13, CTDSPL, ILF2, RBPJ, IFI44, B3GNT8, DYRK4, TRAT1, CCT2, TLE4, NAE1, UBN1, HDGFL2, HGS, KPNA3, POR, FBL, SMCHD1, COPS2, HPRT1, TMEM263, ZCCHC10, LMNB1, ANXA3, GP1BA, RIPOR2, MYBL1, VDR, IGF2R, CNN2, SYNCRIP, JAK3, CLEC2B, CXCL1, KCNA3, MALT1, MRPL17, NATD1, HCK, PHF5A, ARID1A, CCDC50, SRP9, STEAP4, IFNAR1, ZNF644, COX6C, NTNG2, ORC3, RPL12, CDC42EP3, UQCRQ, ANPEP, SRSF11, WBP2, MAIP1, NINJ1, CCDC125, CPD, MRPL21, SEMA4B, NOTCH1, TAF9, COX20, CHORDC1, PDCD10, COL18A1, TMEM126A, FCRL3, DHRS9, ALOX12, MVP, CD48, MRFAP1L1, NAA30, APBB1IP, GSKIP, HNRNPH1, EOMES, PWP1, LYAR, C2orf69, COX7A2, CFDP1, DNAJC24, RPS21, HACL1, G0S2, ZRANB2, METAP2, PTPN2, MIOS, GPALPP1, LRP10, OASL, AP5B1, HSPA8, RPL36, TMEM243, GNL2, SNRPB2, USP16, CMC1, CD82, CPPED1, TMEM176B, EIF4E, DNTTIP2, NUP37, METTL3, CRISPLD2, CCNJL, MRPL27, THAP12, RDH14, UBE2D1, SPI1, OXNAD1, NUDCD2, GAS2L1, SH3BGRL2, JCHAIN, P2RX1, VAPA, PPFIA1, CCT4, RSL24D1, HPSE, LPAR6, SEC61G, SIGLEC10, ARHGAP26, METTL5, DPY30, APOBEC3A, TMX3, MAPK3, HENMT1, ETS1, SIGLEC9, CSNK1G3, TXNDC9, PSEN1, NAMPT, UQCRB, TM6SF1, PICALM, DIP2B, CD8B, KIAA0040, ATXN10, FNDC3B, SLCO3A1, EIF5B, HLTF, PRPS1, NLRP12, CXCL16, TDRD3, FBXL20, TPRKB, ICAM3, UQCRC2, C3orf62, AFF1, ARHGEF40, TMEM120A, RELA, BAZ2A, POLR3GL, HDHD2, MZT2B, HBS1L, ANKRD13A, SLC9A1, NBEAL2, SLPI, RIOK2, DCUN1D5, MYL9, NUAK2, POU2F1, ROPN1L, MCTP2, RPL27, NADK, AVIL, BCR, P2RX5, SLC25A24, CEP63, FBRS, SCFD1, MRPS30, HSPA9, RAB3D, LUC7L3, LRRC25, IMPA1, F5, TOMM20, METTL8, RBBP7, CBL, MAK, PLIN5, RPL22L1, KLF5, PF4V1, NCF4, ATAD1, NDUFS4, AP1S2, STMN1, PRDX4, ANKRD49, ASF1B, RPS20, CEACAM4, ARAP1, PDCD6IP, GNGT2, EXOSC8, METTL23, RNF24, KPNA1, HDAC5, GOLGA4, TNFRSF12A, IL7R, TOP3A, NME1, VPS18, BUB3, THEMIS, NRGN, MYL6, LAMTOR3, EED, CDA, ZNF652, ADAM8, CD3D, CWC27, DPM1, BTF3, RAB18, IRF2BPL, LRRN3, MIDN, EIF2S1, ANO10, ZNF83, TNFAIP2, AQP10, DYNLT3, TRMT13, IER3IP1, GLO1, FPR1, PLEKHG3, ASF1A, ZNF195, GNAZ, CMC2, HSH2D, GALNT14, PILRA, DEDD, PCNX1, COX7C, SLC16A5, BCL3, PI3, TMEM121B, KBTBD2, TLR6, GTF3A, SLC12A6, CMTM5, BTLA, STAT3, FGFR1OP2, ZNF467, SYTL2, ZNF451, GATA2, KIAA0319L, WIPF2, ARAP3, NDUFB7, SELP, TCF7L2, MSH2, TBC1D4, PHKA2, AKAP11, MRPL30, TRIOBP, GLRX, COX7B, BORCS8, ARG1, HIPK1, MAST3, PTPRC, WIPF1, ATP6V1D, PBXIP1, CASS4, ARL5A, ADRB2, RBX1, CYP1B1, MED25, CYP4F3, ARL14EP, ZSWIM8, ARHGAP27, EHBP1L1, SLC11A1, TSPAN3, CCNB1IP1, ZFAND1, NLRX1, RPL35, RALGAPA1, RPL18, TBC1D1, STAT6, NDST1, UFC1, APC, CEACAM3, GP6, CSNK1D, NDEL1, FAABTP, HIP1, MRPS18C, DEF8, AKR1A1, ABCB10, PIGB, OMA1, OSBPL2, SELENOW, RPS16, PTPN4, EIF2B3, TRIM8, MGRN1, RPL24, PACS1, IL17RA, DNAJA1, ABHD5, ATP6V1A, UBE2V2, URI1, MCTS1, PPM1K, PAK1, ANAPC4, RAN, XPO6, AKR1C3, NUCKS1, MRPL48, KCNJ15, PPA1, DAB2, PRPF18, CWC15, FAM174A, IL1RAP, GOLGA8A, TFRC, CETN3, PPIA, RHOH, WDFY3, COMMD10, RCOR1, RPL5, RERE, TMEM43, RPL38, NUP88, PARP9, CAMTA2, PIGC, ASAP1, SLC67A1, SBNO2, TMX1, REXO2, RBM3, RABGAP1L, GUCY1A1, TPD52, TMEM147, UNC93B1, ATP5ME, BCAS2, TMEM140, COMMD6, TCF4, LY9, RBM23, PLPP5, TMSB10, RORA, LGALSL, C11orf58, SUCLG2, CTBS, BIRC3, MYO9B, ZNF200, TST, ATP5PB, NOP16, TTC32, OPTN, PTEN, RHOT1, QSOX1, FAM204A, TBXAS1, APOO, IFITM2, TCN1, FCRLA, TIMM8B, MCEE, MRPS9, PFKFB4, ROMO1, VNN1, HLA-DRA, ABCA1, TBXA2R, MRPL9, MPHOSPH6, PMS1, SLIRP, N4BP1, AMPD2, CAMK2G, TLR1, INAFM1, CXCL5, IP6K1, NBDY, MYLK, DGCR2, KLHDC8B, RAB24, COG6, ENY2, UBALD2, PSMD10, GP9, CPSF3, PRKD2, USP32, SLC38A1, ALG5, TIMM9, LIN7A, PTAFR, COMMD3, LSM1, ADPRM, ACP1, SLC43A2, SIRPA, TPST1, SPTLC2, HECW2, EHD1, TNFSF14, SLC2A3, ZNF559, NHSL2, MANSC1, CD46, KIF13A, THOC7, TRA2B, RPL31, HLA-DPB1, MID1IP1, DUSP12, ATPAF1, ANKS1A, PHOSPHO1, MAML3, GTF2B, TNFRSF1A, SEC11C, CBX3, CAMKK1, PDLIM7, RNF19B, ABTB1, RPL35A, PIP4P2, VPS36, ZNF302, MANEA, RYBP, BTBD1, CR1, MPZL1, UFL1, PPIL3, MRPL24, SEMA4D, NCSTN, OLA1, PASK, SIRPB2, TRMT10C, TREML1, FKBP3, NUS1, GK, QPCT, ABCE1, MAP1LC3A, ABHD2, LEF1, ZNF516, EID2, PHF23, SLC26A8, CLC, STX8, IL1RN, MPHOSPH10, ACSL1, SPAG9, CCNG1, DDX50, PSMA3, RMDN1, MMP9, FXR1, CANT1, PRKDC, TACC3, TEX30, MAN2A2, CD19, PNRC2, SORL1, GPR27, CEP78, DMAC1, MRPL3, PYROXD1, INPP4B, RPS23, C5AR1, ADGRG3, MTIF3, APH1B, CLEC4E, BATF2, REPS2, POLK, SEL1L, ARSA, SEM1, USP15, TRANK1, LITAF, RANBP1, TBC1D14, RPA3, PHLPP1, KRR1, MITD1, P2RY10, ZNF44, NDUFB8, CXCR2, ZNF574, GZMK, IRAK3, ABHD4, UBE3A, ST3GAL4, NAA15, SUCLA2, AKAP8L, PSMD14, TLR5, PBDC1, REM2, SERPINA1, TREML2, SWAP70, GAB2, PLAC8, SKA2, SLC22A15, G6PD, ATP6V1G1, TPT1, ZNF124, TECPR2, CEACAM6, WWC3, MMP25, RAB11FIP1, SKI, SMIM20, STX3, PISD, STRBP, DNAJC2, PUS3, TOR4A, PTGS1, TRABD2A, CCDC14, SLC35A1, NFAM1, CREBL2, ENOSF1, RPS5, SLC19A1, NDUFB3, CCNC, PLRG1, SOD2, TMCC1, ITGAE, CHST11, LGALS1, ABCA7, EVI2A, DCAF13, CARD6, ZNF101, CCDC59, B4GALT5, OS9, LIMK2, ITGA5, CCDC91, MAPKAPK2, SLC15A3, HAUS1, FGFBP2, TIGD3, SH2B2, TUBA1A, ANKRD12, GTF2H5, YPEL3, FMNL1, HSDL2, EXOSC7, COPS5, TNFAIP6, HAT1, CALCOCO1, NCOA7, BTAF1, GLRX3, PLEKHA1, NR1D2, PPP1R3D, CTTN, ANKRD22, CTDSP2, SLAMF6, MTRR, TREM1, RPL23, C6orf120, CSF3R, MTERF4, TMCC3, BCL2L11, NDUFA12, LSP1, KLRD1, ALOX5AP, ORM1, NUP107, EIF3J, SMARCAD1, RPAIN, MCUB, ZNF22, SMYD2, PELI2, ACADM, SPIB, IRS2, WDR89, ETFRF1, GPR18, TMEM161B, EIF3E, IPO7, TSPAN13, LTBP1, MCTP1, ACAT1, SH3RF3, ABRACL, EID1, EFR3A, SOS2, KLRF1, PCMTD2, BACH2, TUBB1, DNAJC15, ATP5PF, CD59, LMTK1, TMEM181, LARP7, LAMP2, ZNF600, PNPT1, RPF1, PRKACA, TC2N, VRK1, SSBP1, ECE1, CHI3L1, NPEPL1, TMEM91, CYSTM1, ARMC1, FRY, TRIM52, GEMIN6, POLR2K, MRPL22, LSM7, UBE2N, TCERG1, HAL, SRP72, PSD4, EIF4A2, SMIM26, TMEM88, ANXA1, CDK19, LRFN1, PADI2, STK39, UPF1, CEBPZ, SLC25A36, ADK, ZNHIT3, TPCN2, TBCA, SSH3, PSIP1, DGAT2, DPEP3, PTGER2, AKAP7, NFIC, SKAP2, RUFY3, OXCT1, GSK3B, IAH1, THBD, SH2D1A, MOSPD2, DDHD1, TFB2M, BOLA3, LILRB3, SMIM15, CAVIN2, TMEM167A, CDK11B, FNIP1, SRSF6, GLT1D1, TRAPPC6A, SLC16A3, MTMR3, USP14, DCK, C12orf57, VNN2, DENND4C, RTRAF, ADH5, ABCB7, TADA1, SNRPA1, DHTKD1, CRYZ, ENOPH1, DOK3, TIMP2, LPCAT2, LRG1, SDAD1, SECTM1, ZDHHC18, MTO1, CREBRF, NDUFA6, VSIR, AKT1, RAPGEF2, DPEP2, ANP32E, MRPL15, MBP, MBD6, NSMCE2, MGST3, POP5, FGD4, PHF14, EEF1A1, SNX5, JPT1, G2E3, SBF2, RABGGTB, HSPA6, KDM5B, BORCS7, TRIAP1, ERV3-1, SNRPN, CD163, PNKD, EEF1D, GPATCH4, RGS14, PABPC1L, BMI1, RRAGD, KMT2B, LILRA1, ERLEC1, RFX2, MTREX, SRPK1, SULF2, PRMT2IP, QTGAL, AHCTF1, IQCB1, SVIP, PIGX, FCGRT, DISC1, SMG7, CFLAR, EMC2, MYO1F, TET2, ZNF106, F11R, SLC35A3, CD8A, MYO7B, DSC2, PADI4, ATP5F1E, RIN3, MAP3K2, PRSS23, PROK2, APOL1, STX11, PPA2, SELENOK, SSH2, BRWD3, KLRB1, RENBP, ERGIC1, CAND1, GRAMD1A, TMEM164, CEP19, TOMM7, ZNF438, BPI, MRPS21, PPP4R1, DYSF, CCDC82, RHBDD2, KAT6A, BLOC1S2, CXXC5, ST3GAL5, MSMO1, CNPY2, NSMCE4A, LDHB, IL32, LTB4R, PEBP1, PBX2, SHKBP1, TRAF5, RASGRP1, DDX1, STAP1, NDE1, ITGB5, NFX1, HNRNPA1, LTF, PLEKHF2, ABCG1, DBI, MYH9, RPL37, WASHC3, ZFP62, MOB1B, BCL6, ADAM19, UBXN2B, ITGAX, VPS8, RPL36AL, NECAB2, GPR108, RASGRP4, MBOAT2, TMEM128, CLEC2D, MLF2, BANP, MCL1, MRPL40, INPP5D, RAD51C, BBS2, DNAJC3, DGLUCY, NGDN, ACTR6, NQO2, GPAT3, NKRF, CD69, ANKMY2, SF3B6, ERF, RAB5B, PEX2, HS1BP3, CAMKK2, HPCAL1, SNRPD2, ZNF91, C5AR2, IMPA2, NUP54, TFEB, CMPK1, ITGB2, ITPK1, SIRPB1, TIAM2, PLEKHM1, CD22, CEACAM1, RPL8, MRPL58, SCP2, RPL3, BCL11A, RBM47, SNX4, FPR2, SHQ1, SSB, RPS6, BCCIP, NAA20, PGLYRP1, TMEM50B, SKAP1, RWDD1, CETN2, ERH, MRPL35, NRBF2, TMEM116, GHRL, ASNSD1, MEGF9, GZMB, SNRPF, EBAG9, HMGN3, ST3GAL2, MRPL42, TBC1D10B, SH2D3C, HACD3, PIK3R5, UBE2Q2, ZFAND3, RPS25, SRGAP2, ITGB3, DOCK10, SEC14L1, TSLIG3A, POLR2M, UCHL5, TBL1X, C3orf38, IFRD1, SNX2, UBE4B, NOL8, RUBCNL, FAR2, ITGAM, VAMP2, RMP64, OCIAD2, EIF2A, MRPS33, SIPA1L2, KMT2C, ELANE, RAF1, ORMDL1, EP300, EXOSC1, NIPSNAP3A, CLIP4, IKBIP, CREB5, KREMEN1, KIF1B, WDR11, DAPK2, PIGK, TCL1A, RPL4, ST8SIA4, ADGRE5, NOP53, DUSP1, TLN1, TLR8, ZNF430, GIMAP2, HMGB1, ZNF185, FHL1, GZMH, AMIGO2, GABARAPL1, CYP2R1, MRPL47, CEP57, C17orf75, DOCK5, UBA2, NPL, ZCCHC7, TSLIG3B, ADGRE2, EIF2D, TXNDC17, TYW3, FOSL2, SMAP2, SMC6, DDX60, FCRL1, MRPL51, NOTCH2, U2SURP, TYMP, APAF1, ADGRE3, ATP5MG, NFIL3, TRIM25, IL1R2, ZBTB34, IL1B, IL13RA1, PIK3CG, UQCR11, PPIG, KTN1, NDUFAB1, MRPL32, MGLL, DNAJB14, PDZD11, TCF12, ANGEL2, SMIM19, FRA10AC1, COMMD1, RPS14, AEBP2, KLHL21, PIGP, SNAP23, CCDC88B, SPARC, CLN6, FURIN, PFKFB3, GCH1, KATNBL1, RNASET2, TBC1D2, GSAP, SMARCA5, KDM4B, IMPDH1, ARAP2, BMX, CLNS1A, COMMD8, TTC14, TMEM127, SLC44A2, PTP4A3, PGD, SEL1L3, SELPLG, ITGA2B, TIMM17A, LPIN2, WLS, G3BP1, PLXDC2, WDR75, SLC25A46, ITPRIP, CCDC88A, EEF1E1, NDUFB1, NCOA1, RALB, PYHIN1, PPP1R15A, CENPX, PITPNA, SIK3, FOLR3, FLOT2, PYGL, ZFYVE1, PTK2B, TMCO1, ARID3A, NT5C2, BLNK, MYADM, POU2AF1, CHD7, BAP1, TIMM10B, ACRBP, PRIM1, MRPL39, RPL13, ENTPD1, EIF1AX, RPS24, CD52, DHX34, POLE4, EPS15L1, TNFRSF10C, KLRG1, SELENOM, ZYX, NUMB, MKKS, MICU2, TSC22D4, ABCC5, TMEM40, NPEPPS, TFE3, SLC22A4, CMTR2, RNF144B, RPE, RPL22, TRAPPC2L, NDUFA9, STAMBPL1, OSBPL1A, RSRC1, HIGD1A, ZBTB1, THBS1, CPOX, ITGA4, RALGAPA2, UBE2E1, MAFF, CBLB, SIRAL2, SP2, WIPI1, SNX27, OPA1, PRKCZ, ANKRD13C, CRBN, PLXNC1, ATG2A, NAP1L1, DEK, RNF130, GDPD3, AQP9, CMIP, ZBTB16, LYN, CCDC90B, VBP1, ABHD10, TEFM, CACUL1, ALPL, HSPH1, SIPA1L1, STAT1, CXCR1, GMIP, ELOC, NKG7, FKBP1A, LLPH, RP9, LRRC40, GIMAP7, PRRG4, HDAC9, PLPPR2, ZNFX1, WWP2, PANK2, ALPK1, SUB1, COXFA4, KDM6B, OARD1, LYST, PRKCD, DNAJC21, KLHL2, BCKDK, CPSF6, NACC2, PTRHD1, CKAP4, SRP19, FUBP1, NIT2, PPP1R3B, KIAA0232, PSMG4, NHS, PXK, RNASE2, VAMP8, EPHB4, NIPBL
